Source: Rummagene, which extracts columns of genes from supplementary tables. Genes are given as human symbols even where the study used another organism, and not in the table's order.

Genes (119): GDPGP1, TSLIG3C, GOLT1B, CXADR, VDAC3, TMED7, MAN1B1, CLN6, DBR1, NOL9, OR1M1, UBAC2, KRT2, G6PD, TCIRG1, CERT1, ACAD9, NSMCE3, LPCAT1, GFM2, ATRX, MIA3, DOLPP1, TGOLN2, ACYP1, PCK2, SYNE2, RDH11, LEMD2, WDR43, GTF2H3, RAB27B, MRPS22, PHC2, POLRMT, NDUFA8, VMA21, ZNF326, RNASEH2C, ATAD1, RPS15A, TMEM205, AFG3L2, TXNRD2, MT-ATP6, EPHX1, MTCH1, TMEM106B, TUBAL3, SACM1L, THOC2, TRIM47, HBB, YIPF1, PGRMC2, MTUS2, MYO18A, NOL7, PROCR, SAMM50, ACAA1, SCAMP2, NDUFA13, COXFA4, VDAC1, TMEM14C, PRR5, KDELR1, CISD2, MRPL58, ATP1B3, ALG5, NLRX1, POLDIP2, PIGK, CCPG1, S100A16, PHB2, ABHD16A, KLHDC4, ATL2, TRAPPC4, SENP3, KRT16, PTBP1, TIMM21, FHOD1, BCL2L1, ATP5MG, EIF2B4, ANAPC5, MBD1, SAFB, EXOC5, RPRD2, SURF4, HIBCH, HMOX1, RHOT1, SEC61B, ATP5PB, SLC25A13, GALNT7, AKAP1, KRT10, CHMP3, PRSS21, SPECC1L, THOC3, SAFB2, SLC25A11, SPCS3, UBE2Q1, SEC11A, NDUFS5, APOE, TYSND1, GTF3C3, ORM1
Column: ECAM2016-2635483.nxml--Gene_symbol_GN
Caption: p < 0.05 with relative expression levels at least >1.2-fold (Table 1) or <0.83-fold (**Table 2**)  Differentially downregulated (<0.83-fold) proteins identified by iTRAQ in F2 treated SGC7901 cellsVDAC3ACAD9GFM2KRT2—SAMM50GDPGP1NDUFA8KDELR1PCK2TCIRG1TYSND1PHB2TIMM21NOL7PROCRGALNT7PRSS21SAFBTMEM106BPRR5UBE2Q1KRT10CISD2THOC2ZNF326EXOC5UBAC2OR1M1ATP5LTGOLN2ICT1ANAPC5HBBFHOD1PIGKTXNRD2SPCS3GTF3C3SEC61BDOLPP1RAB27BMBD1ABHD16AGTF2H3S100A16MYO18ATRAPPC4HMOX1TMED7GOLT1BWDR43AFG3L2NDUFS5MAN1B1RPS15AALG5NOL9PGRMC2RPRD2RDH11MTUS2NDNL2KLHDC4NDUFA13LPCAT1COL4A3BPSURF4PTBP1LEMD2G6PDVDAC1SENP3TUBAL3MIA3APOEMRPS22ATL2ATP1B3SCAMP2ATRXDBR1CLN6EIF2B4MTCH1CYTSASLC25A11ATAD1CHMP3ORM1VMA21TMEM14CKRT16NLRX1SYNE2CXADRBCL2L1SEC11ASLC25A13RNASEH2CATP5F1TMEM205PHC2ACAA1POLRMTEPHX1AKAP1NDUFA4SACM1LFAM98CYIPF1HIBCHPOLDIP2THOC3ATP6ACYP1CCPG1RHOT1SAFB2TRIM47

Paper: PMC5088344
